Gene lists read by software from the paper's tables and supplementary files (Rummagene). Names were converted to human gene symbols, whatever the organism studied; row order is not kept.

Genes (1873): A2ML1 AACS AAGAB AARS2 AATF ABCA1 ABCA2 ABCC1 ABCC4 ABCC5 ABCD2 ABHD5 ABHD6 ABRAXAS1 ACAT2 ACER3 ACO1 ACOT11 ACOT8 ACSL3 ACTA1 ACTB ACTL6A ACTN1 ACTN2 ACTR2 ACTR3 ACVR2A ACYP2 ADAM10 ADAM12 ADAM19 ADAMTS15 ADAMTS17 ADAMTS3 ADAMTS5 ADCK2 ADCY3 ADCY8 ADGRA1 ADGRA2 ADGRD1 ADIPOR2 ADK ADORA1 ADPGK ADPRH ADSS1 AFAP1L1 AFTPH AGBL5 AGFG1 AGPAT3 AGTPBP1 AHCY AHCYL1 AK1 AK2 AK6 AKAP11 AKAP6 AKAP9 AKR1D1 AKT1 AKT3 ALDH1A2 ALDH1A3 ALDH1L2 ALDH5A1 ALDOC ALG12 ALG5 ALG8 ALPK3 AMD1 AMFR AMOTL1 ANGPT1 ANGPTL1 ANGPTL2 ANGPTL4 ANKRA2 ANKRD1 ANKRD52 ANP32E ANTKMT ANTXR1 ANTXR2 ANXA7 AP1AR AP2A2 AP2M1 AP3B1 AP3S1 AP5M1 APAF1 APBB1IP APMAP APOA1 APP APPL2 AQP3 AQP4 ARB2A ARCN1 ARF5 ARFGAP2 ARFGAP3 ARFIP1 ARG2 ARHGAP1 ARHGAP18 ARHGAP26 ARHGAP28 ARHGAP31 ARHGAP32 ARHGAP40 ARHGAP42 ARHGDIA ARHGDIB ARHGEF10 ARHGEF16 ARHGEF39 ARL15 ARL3 ARMC7 ARMH3 ASAP2 ASB10 ASB11 ASB2 ASB7 ASIC1 ASNS ASPG ASPM ASXL3 ATAD1 ATAD2 ATAD5 ATG14 ATG3 ATL1 ATP1B4 ATP2A2 ATP5F1C ATP8B2 ATP9A ATXN7L1 AUTS2 B3GLCT B3GNT5 B4GALNT4 B4GALT1 B4GALT2 B4GALT6 BAG1 BAMBI BANP BAP1 BARD1 BBS4 BCAS3 BCHE BCLAF1 BCR BEAN1 BGLAP BICC1 BICD2 BID BLOC1S2 BMP2K BMPER BMS1 BNC2 BNIP3 BOD1L1 BPGM BRCA1 BRCA2 BRF1 BRINP1 BRMS1L BSG BTBD6 BTF3L4 BUB1 C12orf75 C1orf198 C2CD2L C6orf120 CA2 CA8 CAAP1 CACNA1S CACNA2D1 CACNA2D2 CACNG1 CACNG4 CACNG5 CADM1 CALN1 CALR CAMKK2 CAMKV CAMSAP2 CAND2 CAPN3 CARD19 CASD1 CASK CASQ2 CASS4 CASZ1 CBFA2T3 CBL CBLN2 CBX1 CCDC171 CCDC28A CCDC50 CCDC80 CCDC88A CCM2 CCNA2 CCNB2 CCNC CCND1 CCND2 CCNE2 CCNF CCNG1 CCNK CCNY CCT4 CCT6A CD276 CD38 CD44 CD74 CD82 CD8B CD99 CDC123 CDC14B CDC20 CDC23 CDC34 CDC42BPB CDC7 CDCA3 CDCA7 CDCA7L CDH11 CDH15 CDH2 CDH5 CDIN1 CDK1 CDK2 CDK2AP1 CDK5RAP2 CDK5RAP3 CDKN3 CDPF1 CDR2 CELF2 CELSR1 CELSR3 CENPA CENPH CENPI CENPL CENPM CENPN CENPT CEP128 CEP131 CEP250 CEP290 CEP70 CEP89 CEP95 CERS5 CFAP20 CFAP36 CFL2 CFTR CGRRF1 CHAF1A CHEK1 CHKA CHN1 CHN2 CHORDC1 CHRAC1 CHRDL1 CHRNA1 CHRNA4 CHST1 CHST10 CHSY1 CHTF18 CIAO2B CIP2A CIRBP CISH CIT CKAP2 CKAP4 CKB CKMT2 CLASP1 CLCN1 CLIC4 CLIC5 CLINT1 CLMP CLPX CLSPN CLSTN1 CLSTN3 CLTA CLU CMTM3 CNBP CNDP2 CNIH3 CNMD CNN3 CNNM2 CNOT2 CNOT6 CNOT8 CNTN1 CNTNAP1 COL12A1 COL14A1 COL20A1 COL4A2 COLEC12 COLGALT2 COMMD1 COMMD10 COMMD3 COMMD7 COMP COPB1 COPB2 COPE COPS7A COQ10B COQ9 CORO1C CORO6 COX6A1 COX7C CPA6 CPAP CPE CPM CPQ CPSF4 CPSF6 CRABP2 CREB3L1 CREB3L2 CRELD2 CREM CRHBP CRISPLD1 CRLF3 CRTAP CRTC1 CRYAB CRYL1 CSRNP3 CSRP2 CSRP3 CSTF3 CTH CTNNA1 CTNNB1 CTSB CTSK CTTN CUL2 CUL4B CWC22 CWC27 CYB5R3 CYBRD1 CYGB CYLD CYP17A1 CYP20A1 CYP7B1 CYRIA CYRIB CYSTM1 CYYR1 DAAM1 DACT1 DACT2 DAD1 DAPK3 DAZAP1 DBN1 DCLK2 DCLRE1A DCLRE1C DCN DCPS DCTD DCTN3 DCTN5 DCX DDHD1 DDOST DDX24 DDX49 DDX6 DEGS1 DENND6A DEPDC1 DEPDC1B DEPTOR DGAT2 DHRS11 DHRS7 DHRS7C DHX33 DIP2C DIPK1C DKC1 DKK3 DLC1 DLGAP4 DLL1 DMRT2 DNAJA2 DNAJB14 DNAJC7 DNASE1L3 DNER DNM1 DNMT3A DNMT3B DOCK1 DOK6 DOLPP1 DONSON DPH5 DPP10 DPP6 DPY19L3 DPYSL2 DPYSL3 DPYSL4 DRC4 DRD3 DSCC1 DSTN DTL DUSP29 DUSP3 DUSP4 DVL3 DYNC1H1 DYNLT1 E2F7 EAF2 EBF1 EBF2 EBF3 ECPAS ECRG4 EDC4 EDNRA EEF1A1 EEF1A2 EEIG1 EFHD1 EFHD2 EFNA2 EFNA5 EFNB1 EFTUD2 EGF EGFL6 EHMT1 EIF4A3 EIF4EBP1 EIF4H EIF5 ELAVL1 ELK3 ELL2 ELMO3 ELP6 EME1 EMILIN2 EML4 EMP1 ENOX2 ENPP6 ENTPD4 EPB41 EPHA3 EPHA7 EPHB2 ERBB3 ERCC6L ERH ERI1 ERMP1 ERO1A ERP44 ESF1 ETAA1 ETFA ETNK1 ETNPPL ETS1 ETS2 ETV1 EVC EVC2 EXOC6 EXOC7 EXOSC3 EXOSC8 EXT1 EXT2 EYA1 F10 FAAP100 FABP4 FAM131B FAM171A1 FAM174B FAM184B FAM199X FAM20A FAM20C FAM217B FAM89A FAM91A1 FANCA FANCL FANCM FAP FARP1 FARS2 FASN FAT3 FAXC FBH1 FBLN1 FBLN5 FBP2 FBXL5 FECH FEM1C FERMT1 FEZ1 FGD3 FGF12 FGF13 FGF2 FGF4 FGL2 FHIP2A FHL1 FHL2 FHL3 FHL5 FHOD1 FHOD3 FKBP10 FKBP14 FKBP7 FKBP9 FLVCR1 FMO3 FN1 FNDC1 FNDC3B FNDC5 FOXG1 FOXO1 FOXP1 FOXP4 FPGT FRS2 FRY FSCN1 FSTL1 FYTTD1 FZD3 G2E3 G6PC2 GAA GABBR2 GABPB2 GADD45B GADL1 GALC GALNT1 GALNT12 GALNT17 GALNT18 GAMT GANC GAPDH GARNL3 GARRE1 GAS2L3 GATAD1 GCSH GDI2 GDPD5 GFOD2 GFPT1 GFRA1 GFRA4 GGT7 GHRH GINM1 GINS1 GINS2 GKN2 GLB1 GLG1 GLIS2 GLS GLT1D1 GLT8D2 GLUL GMPPB GMPS GNAI1 GNB1 GNG10 GNG5 GNL3 GOLGA7 GOT1 GOT2 GPATCH2 GPATCH3 GPC1 GPC4 GPC5 GPC6 GPCPD1 GPD2 GPHN GPI GPM6B GPR107 GPR137C GPR18 GPR87 GPX7 GRAMD2B GRID1 GSK3B GSN GSR GSS GTF2B GTF2H1 GTF3C4 GTF3C6 GTPBP1 GTSE1 GUCY1A1 GUSB GXYLT2 HABP4 HACD1 HADH HAS2 HASPIN HAT1 HAUS1 HBE1 HBEGF HBP1 HBS1L HDX HECW1 HELLS HEMK1 HENMT1 HERC2 HERC4 HERPUD2 HESX1 HHATL HIBADH HIF1A HM13 HMG20B HMGA2 HMGB2 HMGB3 HMGCR HMGN2 HMMR HMOX1 HNRNPA3 HNRNPAB HNRNPDL HNRNPH3 HNRNPK HNRNPU HOMER1 HOOK1 HOXA5 HP1BP3 HPCAL1 HPF1 HPS4 HS2ST1 HS6ST1 HSBP1 HSDL2 HSP90AB1 HSPA12A HSPA14 HSPA8 HSPB2 HSPD1 ICOSLG IFT20 IFT56 IFT57 IFT74 IFT81 IGF1 IGF2BP2 IGF2BP3 IGFBP2 IGFBP4 IGSF11 IL17RD IL22RA1 ILDR2 ILF2 ILK ING3 ING4 INPP5A INTS14 INTS7 INTS8 IQCK IQSEC3 IRAK2 IRF1 IRF2 ISYNA1 ITGA4 ITGA6 ITGA8 ITGAV ITM2B ITM2C ITPKA JAKMIP1 JAZF1 JCAD JPH1 KATNBL1 KAZALD1 KCNAB1 KCNH6 KCNJ3 KCNK1 KCNN1 KCNQ1 KCNQ5 KCNT2 KCTD15 KCTD17 KCTD3 KDELR3 KERA KGD4 KHDRBS1 KHDRBS3 KIAA0232 KIAA0753 KIF11 KIF14 KIF15 KIF18A KIF18B KIF20A KIF23 KIF25 KIF26A KIF26B KIF2A KIF3B KIF3C KIF5B KIF5C KIRREL1 KIRREL3 KLF12 KLF13 KLF7 KLHDC8A KLHDC8B KLHL14 KLHL15 KLHL2 KLHL24 KLHL33 KLHL5 KNSTRN KPNA2 KRAS KY LAMP5 LARP1B LARP7 LASP1 LATS1 LBR LCMT1 LCORL LCP1 LGALS1 LGALSL LGR5 LHFPL2 LIMA1 LIMK1 LMAN1 LMBR1 LMCD1 LMF2 LMNB1 LMNB2 LONRF3 LOXL1 LOXL2 LRCH1 LRIG1 LRIG2 LRIG3 LRP11 LRP8 LRR1 LRRC17 LRRC20 LRRC28 LRRC40 LRRC49 LRRC59 LRRC73 LRRC75A LRRC75B LRTM1 LSAMP LSM11 LSM14B LSM3 LSM6 LTBP1 LTBP2 LUM LUZP1 MACROH2A1 MAD2L2 MAGI1 MAGI3 MAK MAL MAMDC2 MAML2 MAML3 MAN2A1 MAN2B2 MANEA MANF MAOB MAP2K5 MAP3K21 MAPDA MAPK11 MAPK12 MARCHF2 MARCHF6 MARCKS MARCKSL1 MARK3 MARVELD2 MAST2 MAT1A MATCAP2 MBD3 MBIP MBNL1 MBNL3 MCC MCM10 MCM3 MCM5 MCM6 MCPH1 MCTP1 MCUB MCUR1 MDH2 MDK ME1 MEAF6 MED1 MED10 MED13L MED24 MED4 MEF2D MELK MEOX2 METRN METRNL METTL14 METTL4 MEX3A MFSD2A MGP MGST1 MGST3 MIB1 MIB2 MINDY3 MKRN2 MKX MLF2 MLLT1 MMGT1 MMP2 MMP24 MMP27 MMS22L MOB1B MOCOS MORN4 MOSPD1 MPLKIP MPP3 MPPED2 MPST MRPL1 MRPL13 MRPL15 MRPL18 MRPL2 MRPL57 MRPS7 MRRF MRS2 MSANTD1 MSH2 MSN MSS51 MSTN MTFMT MTFR1 MTHFD1 MTM1 MTMR14 MTMR4 MTRF1 MTRFR MXRA5 MYBPC1 MYBPH MYEF2 MYL1 MYL10 MYL2 MYL3 MYL6 MYLK2 MYLK4 MYMK MYNN MYO10 MYO1A MYO1B MYO1E MYO9A MYO9B MYOZ1 MYOZ2 NAA50 NAF1 NALF2 NAMPT NAP1L1 NAPRT NARS2 NCALD NCAPG NCAPH NCBP3 NCEH1 NCK2 NCKAP1 NCS1 NDC80 NDFIP1 NDUFB1 NDUFB10 NDUFS5 NECAB1 NECAP2 NEFL NEK4 NEK6 NELFCD NELL2 NEMP1 NET1 NF1 NFATC1 NFE2L1 NFKBIE NFYC NGFR NHLRC3 NHP2 NHSL1 NIBAN1 NID2 NINJ1 NIP7 NIPA2 NIPSNAP1 NKAIN4 NKD1 NLN NMNAT3 NMRK2 NOC4L NOCT NONO NOTCH2 NPLOC4 NPM1 NPNT NPR2 NR1D2 NR2F1 NR6A1 NRAP NRDC NRDE2 NRP2 NSL1 NT5C1A NT5C2 NT5DC3 NTAN1 NTAQ1 NTM NTMT2 NTRK3 NUBP2 NUCB2 NUCKS1 NUCLEOLIN NUDCD1 NUDT21 NUF2 NUFIP1 NUP155 NUP160 NUP37 NUP43 NUP58 NUP85 NUSAP1 NUTF2 NXN OAF ODC1 ODF2 OGFOD3 OGG1 OGN OLFM1 OLFM3 OPCML ORC2 OSBP2 OSBPL9 OSTF1 P2RY12 P2RY13 P3H1 P3H4 P4HA1 P4HA3 P4HB PAAF1 PABPC1 PACSIN1 PACSIN3 PAK2 PALLD PALMD PANK2 PANX1 PAPSS1 PARD6G PARK7 PARN PARVB PAX3 PBK PBRM1 PBX1 PCBD1 PCDH18 PCDH9 PCDHGC3 PCID2 PDE3A PDE4B PDE4D PDE6D PDE7B PDE9A PDGFC PDIA4 PDIA5 PDIA6 PDK3 PDK4 PDLIM4 PDLIM5 PDZD11 PEF1 PELI2 PES1 PEX10 PFKFB3 PFKP PGAM1 PGBD5 PGM1 PGM2 PGM2L1 PGM3 PGM5 PGP PGS1 PHACTR4 PHAX PHC1 PHF13 PHGDH PHKA1 PHKG1 PHLPP1 PHYH PI15 PI4KA PIAS2 PIF1 PIGF PIGH PIGM PIGQ PIGS PIGT PIGU PIP4K2B PIP4P2 PITX2 PKD2 PKIG PKM PKP2 PLCB4 PLCD1 PLCG1 PLCH2 PLEKHA8 PLEKHM2 PLEKHO1 PLK1 PLK3 PLK4 PLOD2 PLPBP PLPP4 PLPP6 PLS3 PLXNC1 PM20D2 PMCH PMEPA1 PNN PNPLA2 PNPLA7 POC1B POFUT1 POGLUT2 POLA1 POLD3 POLE2 POLE3 POLR1C POLR1E POLR1F POSTN PPA2 PPDPF PPIB PPIE PPM1A PPM1E PPM1G PPM1H PPM1J PPM1L PPME1 PPP1CC PPP1R13B PPP1R14C PPP1R15B PPP1R17 PPP1R1C PPP1R27 PPP1R7 PPP2CA PPP2CB PPP2R2B PPP2R3B PPP2R5C PPP4R1 PPP4R3A PPWD1 PRCP PRDM5 PRDX1 PRDX3 PRELID1 PREP PRICKLE1 PRIM1 PRKAB2 PRKAR1A PRKAR1B PRKCB PRKCI PRKCQ PRKN PRMT7 PROKR2 PRPF8 PRPSAP2 PRRX1 PRRX2 PRSS12 PSAT1 PSD2 PSMB2 PSMD10 PSMD7 PSME3 PSMG2 PSPC1 PSTPIP1 PTBP1 PTDSS1 PTGFRN PTGR2 PTH1R PTK2 PTPDC1 PTPN11 PTPN14 PTPN9 PTPRA PTPRG PTPRJ PTPRU PTS PTX3 PUM2 PXDNL PYGL QSOX1 RAB11B RAB11FIP4 RAB29 RAB30 RAB31 RAB6B RAB8A RAB9B RABEPK RABGGTB RABL6 RACGAP1 RACK1 RAD21 RAD51 RAD51B RAD52 RAD54L RAMP1 RAP1B RAP1GDS1 RARB RASA2 RASAL2 RASGEF1A RASL11B RASSF3 RB1 RBBP4 RBBP7 RBBP8 RBM18 RBM26 RBM33 RBM45 RBP5 RBP7 RBPMS2 RBX1 RCN1 RCOR3 RDH10 REEP3 REPS2 REXO5 RFC3 RFC4 RFLNB RFTN2 RGL1 RGMB RGS5 RGS7BP RHOA RHOC RHOJ RHOQ RIC3 RIC8A RIF1 RIMS1 RIN3 RLIG1 RMDN3 RMND5A RND3 RNF122 RNF126 RNF220 RNF24 RNF43 RNGTT RNH1 RNPC3 RNPEP RNPS1 ROBO1 ROCK1 RPA1 RPL22 RPL24 RPL3 RPL38 RPL3L RPL7A RPLP2 RPN2 RPS15A RPS17 RPS21 RPS27 RPS27L RPS3A RPS4X RPS6 RPS6KA2 RPSA RRM1 RRP15 RSU1 RTKN2 RTN4 RTTN RUFY1 RUNDC1 RUNX1T1 RUVBL1 RWDD3 RYK RYR3 SAMTOR SAR1B SARM1 SASH1 SASS6 SAT1 SAV1 SBF2 SCAMP1 SCCPDH SCD5 SCFD1 SCIN SCLY SCRN1 SCYL3 SDAD1 SDC1 SDC4 SDCBP SDCCAG8 SDF2L1 SEC11A SEC22B SEC23B SEC24B SEC31A SEC61B SEC62 SEC63 SEH1L SELENOS SEMA3A SEMA3D SEMA4D SEMA5B SEMA6A SEPHS1 SEPTIN11 SEPTIN7 SEPTIN8 SEPTIN9 SERBP1 SERINC5 SERP1 SESN1 SETBP1 SETD3 SETD7 SF3A1 SF3B6 SFMBT2 SFRP1 SFXN5 SGCD SGO1 SH2D4B SH3BGRL SH3GL3 SH3PXD2A SH3RF1 SHISA2 SHISA5 SHROOM2 SKA2 SKA3 SKI SKIC8 SKP2 SLBP SLC10A7 SLC12A4 SLC16A2 SLC16A3 SLC16A6 SLC1A1 SLC1A2 SLC1A4 SLC22A15 SLC22A16 SLC25A12 SLC25A14 SLC25A17 SLC25A20 SLC25A24 SLC25A39 SLC25A4 SLC25A5 SLC2A10 SLC2A12 SLC35A1 SLC35B4 SLC35E3 SLC35F1 SLC37A4 SLC38A10 SLC39A1 SLC39A10 SLC41A2 SLC66A3 SLC6A2 SLC6A9 SLC7A2 SLC9A1 SLC9A9 SLX4 SLX4IP SMARCA5 SMARCB1 SMARCD1 SMARCE1 SMC2 SMC3 SMC4 SMC5 SMPD2 SMPD3 SMYD2 SMYD5 SNRPB SNRPC SNRPD1 SNRPF SNTA1 SNW1 SNX13 SNX4 SNX5 SNX7 SOAT1 SOBP SORBS2 SORCS2 SORL1 SORT1 SOS1 SOWAHC SOX13 SP1 SPAG16 SPAG9 SPARC SPATS2L SPC25 SPCS1 SPG21 SPON2 SPPL2B SPRED1 SPRED2 SPRTN SQSTM1 SRFBP1 SRGAP1 SRI SRL SRP14 SRP9 SRRM1 SRSF1 SRSF10 SRSF3 SRSF6 SRSF7 SS18 SSR3 SSRP1 ST3GAL1 ST3GAL2 ST3GAL5 ST3GAL6 ST6GALNAC3 ST6GALNAC5 ST8SIA2 STAM STARD3 STC1 STIM2 STK11 STK16 STK17A STK3 STK32C STK38 STK4 STOML1 STRA6 STRADA STX12 STX18 STX2 STX8 SUCO SUFU SUMF2 SUPT3H SURF4 SUSD3 SWAP70 SYNCRIP SYNRG SYT1 SYT11 SYT16 SYT6 SZRD1 TAB2 TADA2A TAF15 TAF3 TAF7 TARBP1 TAS1R1 TBC1D12 TBC1D19 TBC1D22A TBCK TBL3 TBP TBX18 TBX20 TCEA2 TCF12 TCF20 TCF3 TCF7L2 TCP1 TCTN3 TEAD1 TENT4B TERF1 TES TESK1 TEX9 TFAP4 TFPI2 TGM2 TGS1 THAP9 THBS2 THBS4 THOC1 THRAP3 TICRR TINAG TIPE1 TK1 TKT TLL1 TM6SF1 TMA16 TMC3 TMC7 TMCC2 TMEM108 TMEM131 TMEM131L TMEM132C TMEM170B TMEM178B TMEM192 TMEM245 TMEM255A TMEM26 TMEM39B TMEM41B TMEM63A TMEM63C TMEM64 TMEM65 TMEM70 TMOD3 TMOD4 TMPO TMTC2 TNFAIP1 TNFAIP6 TNFRSF19 TNFRSF21 TNKS TNMD TNNC2 TNNI2 TNNT3 TOM1 TOM1L2 TOMM70 TOP2A TOP3B TOR3A TP53I11 TPM2 TPM3 TPP2 TPST1 TPT1 TPX2 TRA2A TRA2B TRABD2B TRAF4 TRAFD1 TRAIP TRAK1 TRAM2 TRDMT1 TRIB2 TRIM13 TRIM24 TRIM3 TRIM36 TRIM55 TRIM63 TRIM9 TRIP13 TRMU TRNT1 TRPM8 TSC22D1 TSHZ2 TSLIG2 TSPAN12 TSPAN15 TSPAN5 TSPO2 TTC39B TTC39C TTC8 TTLL12 TTLL5 TTPAL TTYH2 TTYH3 TUBA1A TUBB6 TUBGCP3 TWSG1 TXLNG TXN2 TXNDC11 TXNDC5 TXNRD1 TYMS U2SURP UAP1 UAP1L1 UBA2 UBA5 UBA7 UBAC1 UBASH3B UBE2D3 UBE2E2 UBE2J2 UBE3D UBIAD1 UBL7 UBQLN4 UBR1 UBXN2B UBXN4 UCHL1 UCHL5 UCKL1 UCP3 UEVLD UGDH UGP2 UHRF1 UMPS UNC119 UNC119B UNC13B UPB1 UPF2 UPK1B UPK3A UQCC5 URI1 USP1 USP24 USP25 USP47 UST UTP4 UTRN VAC14 VAPB VASH1 VAT1L VAV2 VCAN VCL VGLL3 VGLL4 VIM VIP VIPR2 VPS11 VPS26B VPS37B VPS9D1 VRK1 VSIG10 VSTM2B VSTM4 VTI1A VWA2 VWCE VWF WDFY1 WDR12 WDR33 WDR44 WDR5 WEE1 WIPF1 WIPI1 WLS WNK4 WNT5A WWP1 WWTR1 XKR6 XPO1 XPO7 XPR1 XRCC5 XYLT1 YAP1 YBX1 YES1 YIPF5 YIPF6 YKT6 YWHAB YWHAE YWHAQ ZBTB16 ZBTB2 ZBTB34 ZC3HC1 ZCCHC2 ZDHHC20 ZEB1 ZFYVE1 ZFYVE21 ZFYVE9 ZNF292 ZNF326 ZNF367 ZNF385D ZNF414 ZNF423 ZNF687 ZNF704 ZRANB1 ZUP1 ZYX
Column: Table_4.xlsx-D14VSE12_mRNA-Unnamed_10

Genes (680): A2ML1 AAGAB ABAT ABCC3 ABCC4 ABCC5 ABHD18 ABTB3 ACAD9 ACOT8 ACTA1 ACVR2B ADAM12 ADAM19 ADAMTS17 ADAMTS2 ADIPOR2 ADPRH ADRM1 ADSS1 AFAP1L1 AGFG1 AHCY AHSG AKT3 ALDOC ALKBH5 ALPK3 AMD1 AMOTL1 ANGPTL1 ANGPTL2 ANKRD1 ANP32B ANXA2 ANXA7 APOA1 APOBEC2 APP APPL2 AR ARFGAP2 ARFIP1 ARHGAP1 ARHGAP31 ARHGAP40 ARHGAP42 ARID2 ARMH3 ASAP2 ASB10 ASB11 ASB18 ASIC1 ASXL3 ATG2B ATP5F1C ATP5PB ATP8B2 ATP9A BAIAP2L1 BANP BCHE BCL2L13 BCL9 BCLAF1 BEAN1 BICD1 BNC2 BPGM C1QTNF4 CACNA2D1 CACNB2 CACNG5 CADM1 CAND2 CAPN3 CAPZB CARD19 CARNMT1 CASQ2 CASZ1 CBLN2 CCDC80 CCDC88A CD44 CD99 CDC20 CDC50A CDH11 CDK11B CELSR1 CEMIP CEP131 CFTR CGN CHCHD2 CHEK1 CHID1 CHN1 CHST1 CHST10 CHST13 CHTF8 CIAO3 CIRBP CKAP4 CKMT2 CLASP1 CLCN1 CLEC19A CLMP CLPX CLSTN3 CNBP CNEP1R1 CNMD CNOT10 CNOT6 CNTNAP1 COCH COL12A1 COL14A1 COL20A1 COL23A1 COL4A2 COL5A1 COL6A1 COLEC12 COPB1 COPS7A COQ10B CORO1C COX6A1 COX7C CPE CPQ CPSF6 CPZ CRABP2 CRELD2 CREM CRTAP CRYL1 CSRNP3 CSRP3 CTCF CTNNB1 CTSK CWH43 CXCL14 CXXC5 CYCS CYGB CYP7B1 DACH2 DACT1 DAGLB DCAF6 DCLRE1A DCN DDX4 DDX49 DDX6 DKK3 DNAJA1 DNAL4 DNER DNMT3A DNMT3B DOCK1 DOCK3 DPH5 DPP10 DPP6 DPT DPYSL4 DTNA DUSP26 DUSP29 DYNC1H1 DYNC1I1 EBAG9 EBF1 EBF2 ECRG4 EDEM2 EDIL3 EDNRA EEF1A1 EEF1A2 EFHD2 EFNA2 EFNA5 EGFL6 EGLN3 EGR1 EHD3 EIF4A3 EIF4EBP1 EIF4H ELK3 ELL2 ELOVL5 ELP1 ENPP6 ENTPD4 EPB41L3 EPHA5 ERBB3 ETS1 ETS2 EXT1 EXT2 EYA1 F10 FAAP100 FADD FAM20A FAM20C FAM89A FBLN1 FBP2 FDPS FGD3 FGF12 FHIP2A FHL1 FHL3 FHOD3 FKBP9 FMOD FNDC1 FNDC5 FNIP1 FOXG1 FOXP4 FZD9 GABBR2 GABRP GADL1 GALNT17 GANC GAPDH GAR1 GATAD2A GBA2 GGT7 GLB1 GLT8D2 GNG5 GNL3 GORASP2 GOT1 GPD2 GPHN GPI GPR87 GRHPR GRM7 GTPBP1 GUCY1A1 HAPLN3 HAS2 HBP1 HBS1L HBZ HDAC1 HERC2 HIC1 HIF1AN HMGA2 HMGN2 HNRNPA0 HOMER1 HSPA12A HSPB2 HTR2C IDE IFT172 IGF2BP2 IGFBP2 IGSF11 IL17RD ILK ILRUN INHBA IPO13 ISM2 ITGA11 ITGA4 ITGA6 ITM2B ITM2C JAG2 JCAD JPH1 KANSL1 KATNBL1 KAZALD1 KCNJ5 KCNJ8 KCNQ5 KCNRG KDELR3 KDM3B KERA KGD4 KIF15 KIF26A KLF10 KLHDC8A KLHDC8B KLHL21 KRAS LAMA2 LAMC1 LARP1B LFNG LGALSL LGI2 LHPP LIMK1 LMBRD1 LMOD2 LONRF2 LONRF3 LRP11 LRRC17 LSAMP LSM10 LSS LTBP2 LUZP1 MACROH2A2 MAGI3 MAK MAL MAML2 MANBA MAP2K5 MAP2K6 MAP3K8 MAPK11 MARF1 MAT1A MBD3 MBNL1 MCAM MCC MDH2 MDK MDM2 ME1 ME3 MED4 MEF2A MEMO1 MEX3A MFAP2 MKX MMD2 MME MMP15 MMP2 MMP24 MMP28 MOCOS MRPS2 MSANTD1 MSH6 MSN MSTN MTFR1L MXRA5 MYBPC1 MYCBPAP MYL1 MYL10 MYL2 MYL6 MYLK2 MYO10 MYOM3 NAA50 NAMPT NATD1 NBR1 NCAPH NDUFB1 NENF NET1 NFATC2 NFE2L1 NFYC NGFR NGLY1 NHSL1 NIBAN1 NIT2 NKAIN4 NKD1 NLN NOCT NPC1 NPM1 NPR2 NR1D2 NR2F1 NRDC NRG1 NRP2 NSUN3 NTRK2 NUCKS1 NUP93 NUTF2 OAF OAZ2 ODC1 OGFOD3 OGN OLFML2A OLFML3 OPCML P3H1 P4HA1 PABPC1 PACSIN3 PALD1 PANK2 PARK7 PARVB PBRM1 PCSK1 PDE7B PDGFC PDGFRL PDIA5 PDXK PFKFB3 PFKP PGAM1 PGM1 PGM3 PGP PGRMC1 PHGDH PHKA1 PHKA2 PHKG1 PHYH PI15 PI4KB PIBF1 PIGF PIGH PIGT PKD2 PKM PKP2 PLCG1 PLEKHO1 PLK4 PLOD2 PLPP6 PLSCR5 PNPLA2 PNRC1 POF1B POLR2B POP5 POSTN PPA2 PPDPF PPM1B PPM1E PPM1J PPME1 PPP1R1C PPP6R3 PRDM5 PREP PRIMA1 PRKAB2 PRKAR1A PRKAR1B PRMT8 PRRX1 PSMC6 PSMD4 PSMD7 PTGER3 PTGFRN PTGS2 PTH1R PTP4A2 R3HCC1 RAB11FIP4 RAB30 RAB3GAP2 RABEPK RABGGTB RAD51D RALGPS2 RARB RASAL2 RCN1 RFC5 RFTN2 RGL1 RHBDF1 RHOA RHOJ RHOQ RHPN1 RIPK1 RND3 RNF122 RPL13 RPL24 RPL3 RPL32 RPL37 RPL3L RPS15 RPS2 RPS27L RPS3A RPS6KA2 RRBP1 RRM2B RSF1 RWDD3 RYK SAR1B SARM1 SBF2 SCD SCOC SDC4 SDK2 SEH1L SEPTIN5 SEPTIN7 SETBP1 SETD3 SETD7 SFRP1 SGCD SGSM1 SH3BGRL SH3GL1 SH3GL3 SH3KBP1 SH3PXD2A SKI SKIL SLC16A12 SLC16A2 SLC16A3 SLC16A6 SLC25A39 SLC25A4 SLC2A12 SLC31A1 SLC35F1 SLC37A4 SLC5A1 SLC6A9 SLC75A1 SLC9A2 SLCO5A1 SMC5 SMIM15 SMPD2 SNX14 SNX7 SOS1 SOX13 SPARC SPRED2 SRFBP1 SRP9 SRPRA SRSF3 SS18 SSR2 SSRP1 ST3GAL2 ST6GALNAC3 ST6GALNAC5 STAG2 STEAP3 STK11 STK17A STK3 STX2 SUSD3 SUZ12 SYT11 TAFA5 TBC1D1 TBC1D8B TBP TCEA2 TCF20 TDP2 TEAD1 TENT5B TGFB3 THAP9 THBS2 TIPARP TMEM108 TMEM132C TMEM245 TMEM26 TMEM63A TMEM63C TMOD4 TMPO TNFRSF21 TNMD TNNT3 TOM1 TOP2A TPP2 TPPP TPST1 TRA2A TRABD2B TRIM36 TRIM63 TRIP13 TSC22D1 TTC21B TTC39C TTYH2 TTYH3 TUBGCP2 UAP1L1 UBAC1 UBASH3B UBE2E2 UBE2T UBE4B UBR2 UCKL1 UCP3 UGP2 UNC13B USP14 USP24 UTP6 UTRN VCAN VGLL4 VRK1 WASF3 WASHC5 WDR1 WDR36 WIPI1 WIPI2 WNT4 WSB1 WWOX XPR1 YARS1 YES1 YKT6 YME1L1 YPEL2 YWHAQ ZBTB34 ZFC3H1 ZFYVE1 ZFYVE21 ZNF414
Column: Table_4.xlsx-D14VSE17_mRNA-Unnamed_10

Genes (204): ABHD18 ACADL ACADS ACAT1 ACO2 ACSM5 ACTA1 ADAMTSL5 ADCY3 AHSG AKAP1 ALPK3 AMFR AMOTL1 ANKRD9 ANTKMT ANXA7 AR ARFGAP2 ARL5B ASB10 ASIC1 ATAD2B ATP5PD ATP9A BCHE BEND5 BOLL CACNA2D2 CAND2 CASQ2 CCDC198 CCN2 CCND1 CD9 CDKN1A CDO1 CDON CEP70 CFAP100 CIDEA CKAP2 CLEC19A CLIC5 COCH COL12A1 COL15A1 COX6A1 CRKL CRTAP CSRP3 CWC15 CXCL12 CYBRD1 DACT1 DUSP15 EEF2 EFCAB5 EIF4A3 EIF4G2 ELOVL1 EPHA5 EPHB2 ERBB3 ESRRG ETFDH FAAP100 FABP3 FABP5 FAM114A2 FAM171A1 FBLN5 FBP2 FDXACB1 FMOD FNDC1 FUNDC2 G3BP1 GABRA1 GADL1 GAPDH GATM GPC1 GPI GPT2 HADHB HOMER3 HSPB2 IDH2 IDH3A IGFBP5 INSR ITFG1 ITM2C JPH1 JPH3 KALRN KCNJ5 KCTD20 KIF3B KLHDC2 KREMEN1 KY LAMA2 LAMC1 LMOD2 LRCH1 LRP11 MARCHF5 MGP MKX MMP24 MRPL15 MRPS23 MSS51 MYBPC1 MYCBP2 MYL2 MYO9A MYOT MYOZ1 NDUFS2 NEGR1 NFATC2 NNT NOB1 NPR2 NSFL1C NTRK3 OLFML2A OSBP2 PDK3 PDK4 PGM1 PGM2L1 PHKA1 PITPNB PKM PLOD2 PPM1J PPP2R2B PPP3CB PRKAA2 PRKAB2 PRKG1 PRPS2 PTGER3 RANBP10 RAPGEF3 RBM22 RD3L RFC5 RHAG RHOQ RPL3 RPL3L RPL5 RPS2 RPS27L RPS7 RPSA SAMM50 SDC3 SEC62 SFRP5 SHISA2 SHOC2 SLC19A1 SLC44A3 SMARCA1 SMC3 SMOX SMPX SORBS2 SPRY2 STC2 SUFU SYNPO2 SYNPR TBC1D14 TBX2 THBS4 THOC2 TM6SF1 TMEM201 TMEM62 TNMD TNNI2 TNNT3 TNRC18 TNS1 TPM3 TSTD3P TTL TUBGCP4 UBAC1 UBE2D3 UBXN4 UQCRC1 USP1 USP16 WBP4 WIPI1 YKT6
Column: Table_4.xlsx-D56VSD1_mRNA-Unnamed_10

Genes (1472): A2ML1 AARS2 ABCC4 ABCE1 ABL1 ABRAXAS1 ACAT1 ACAT2 ACER2 ACOT11 ACOT8 ACSBG2 ACSL3 ACSM5 ACTA1 ACTB ACTL6A ACVR2A ACVR2B ACYP2 ADAM12 ADAM19 ADAMTS15 ADAMTS17 ADAMTS3 ADAMTS5 ADAMTSL5 ADCK2 ADCY2 ADCY3 ADCY8 ADD1 ADGRA1 ADGRA2 ADGRD1 ADIPOR2 ADK ADORA1 ADPGK ADPRH ADRM1 ADSS1 AFTPH AGBL5 AGL AGO3 AGPAT3 AGPAT5 AGTPBP1 AHCY AK1 AK6 AKAP11 AKAP9 AKR1D1 AKT1 AKT3 ALDH1A2 ALDH1L2 ALPK3 AMFR ANAPC5 ANGPT1 ANGPTL1 ANGPTL4 ANK2 ANKRD1 ANKRD52 ANKRD9 ANO3 ANOS1 ANP32E ANTKMT ANTXR1 ANTXR2 ANXA7 AP1AR AP2A2 AP2B1 AP2M1 AP3B1 APOA1 APP AQP3 ARB2A ARF5 ARFGAP2 ARFGAP3 ARG2 ARHGAP1 ARHGAP28 ARHGAP31 ARHGAP32 ARHGAP40 ARHGAP42 ARHGEF39 ARIH2 ARL15 ARL3 ASAP2 ASB10 ASB11 ASB15 ASB2 ASB7 ASIC1 ASPM ASTN2 ASXL3 ATAD2 ATAD5 ATF2 ATG10 ATG14 ATL1 ATP9A AUTS2 B2M B3GLCT B3GNT5 B4GALNT4 B4GALT2 B4GALT6 BACH1 BAG1 BAG3 BANP BARD1 BBS4 BCAS3 BCHE BCLAF1 BCR BEAN1 BEND5 BGLAP BICC1 BMP3 BMP5 BMPR1A BMS1 BNC2 BNIP3 BNIP3L BOD1L1 BPGM BRCA2 BRINP1 BRIX1 BRMS1L BSDC1 BSG BTBD2 BUB1 BZW2 C1orf198 C6orf120 CA2 CACNA1S CACNA2D2 CACNG1 CACNG4 CACNG5 CADM1 CALN1 CAMKV CAND2 CAPN3 CASD1 CASK CASQ2 CASS4 CBFA2T3 CBLN2 CBX1 CCDC171 CCDC28A CCDC80 CCDC88A CCM2 CCNA2 CCNB2 CCND1 CCNE2 CCNT2 CDC20 CDC23 CDC42BPB CDC7 CDCA7L CDH11 CDH13 CDH15 CDK1 CDK19 CDK2 CDK2AP1 CDK5RAP2 CDKN1A CDO1 CDON CELF2 CELSR1 CELSR3 CENPI CENPL CENPT CEP128 CEP131 CEP250 CEP290 CEP350 CEP70 CEP89 CEP95 CETP CFAP20 CFAP36 CFL2 CHAF1A CHCHD6 CHD4 CHN1 CHN2 CHRAC1 CHRD CHRNA1 CHRNA4 CHST1 CHSY1 CIAO2B CIAPIN1 CINP CIRBP CKAP2 CKAP4 CKB CKMT2 CLCN1 CLIC4 CLIC5 CLMP CLP1 CLPX CLSPN CLSTN1 CMTM3 CNIH3 CNMD CNN3 CNNM2 CNOT2 CNOT8 CNTN1 CNTNAP1 CNTRL COL11A1 COL12A1 COL14A1 COL20A1 COL4A2 COMMD1 COMMD10 COPB1 COPB2 COPE COPS7A COQ9 CORO2B CORO6 COX6A1 COX7C CPA6 CPAP CPE CPQ CPSF6 CRABP2 CREB3L1 CREM CRHBP CRISPLD1 CRTAP CRY1 CRYAB CRYL1 CSNK1D CSRNP3 CSRP2 CSRP3 CTH CTNNA1 CTNNB1 CTNNBIP1 CTTN CTTNBP2 CUL4B CWC22 CYBRD1 CYLD CYP17A1 CYP51A1 CYP7B1 CYRIA CYSTM1 CYYR1 DAAM1 DACT1 DACT2 DAPK3 DBN1 DCLK2 DCLRE1A DCN DCPS DCTD DCTN3 DCTN5 DCX DDX10 DDX20 DDX42 DDX49 DDX5 DENND1A DENND6A DEPDC1 DEPDC1B DEPTOR DES DGAT2 DHRS11 DHRS7C DIPK1C DIS3 DKK3 DLC1 DLGAP4 DLK1 DLL1 DMRT2 DNAJA1 DNAJC12 DNAJC7 DNASE1L3 DNER DNM1 DNMT3B DOCK1 DOK6 DOLPP1 DONSON DPP10 DPP6 DPY19L3 DPYSL2 DPYSL3 DPYSL4 DRC4 DRD3 DSCC1 DST DSTN DTD1 DTL DUS4L DUSP29 DVL3 DYNC1H1 E2F7 E2F8 EBF1 EBF2 EBF3 ECPAS ECRG4 EDNRA EEF1A1 EEPD1 EFHC1 EFNA2 EFNA5 EFNB1 EGF EGFL6 EIF4A3 EIF4EBP1 ELF1 ELF2 ELL2 ELP6 EME1 ENOX2 ENPP6 EPHA3 EPHA7 EPHB1 EPHB2 ERBB2 ERBB3 ERCC3 ERCC6L ERH ERI1 ERP44 ESAM ESCO1 ETAA1 ETNK2 ETV1 ETV5 EVC EVC2 EXOC7 EXT1 EYA1 FAAP100 FAM131B FAM171A1 FAM174B FAM184B FAM20A FAM20C FAM217B FANCA FANCL FANCM FAP FAR1 FARP1 FARS2 FAT3 FAXC FBLN1 FBP2 FBXL4 FECH FEM1C FEZ1 FGF12 FGF13 FGF2 FGF4 FGFR1OP2 FGFR4 FGFRL1 FGL2 FHIP2A FHL1 FHL2 FHL3 FHOD1 FKBP10 FKBP7 FKBP9 FLAD1 FMO3 FMR1 FN1 FNDC1 FNDC3A FNDC5 FOXG1 FOXO3 FOXP4 FPGT FRAS1 FRS2 FSCN1 FSTL1 FUNDC2 FYTTD1 FZD3 FZD4 G2E3 G6PC2 GAB1 GABBR2 GADL1 GALK1 GALNT1 GALNT10 GALNT18 GANC GAPDH GARNL3 GARRE1 GAS2L3 GATAD1 GATM GCC1 GCSH GFOD2 GFRA1 GFRA4 GGPS1 GGT7 GHRH GINS1 GINS2 GIT1 GKN2 GLRX GLT1D1 GLT8D2 GMPR GNAI1 GNAI2 GNG10 GNG5 GNL3 GOT1 GOT2 GPATCH2 GPC1 GPC5 GPC6 GPI GPM6B GPR137C GPR18 GPR87 GPX7 GRAMD2B GRID1 GSK3B GSN GSS GTF3C4 GTSE1 GUCY1A1 GXYLT2 HACD1 HADH HAS2 HAT1 HAUS8 HBE1 HBP1 HCFC2 HDGFL2 HECA HECW1 HELLS HELZ HENMT1 HERC4 HERPUD2 HES5 HESX1 HEXD HIBADH HIF1AN HK1 HMGA2 HMGB2 HMGB3 HMMR HNRNPA3 HNRNPAB HNRNPK HOMER1 HOXA5 HOXA6 HP1BP3 HPF1 HPS4 HS6ST1 HSBP1 HSP90AB1 HSPA12A HSPA14 HSPB2 ICA1 IDE IDH1 IDH3A IFT20 IFT56 IFT57 IFT81 IGF1 IGF2BP2 IGF2BP3 IGFBP2 IGFBP5 IGSF11 IL17RD ILDR2 ILF2 ILRUN ING3 ING4 INPP5A INTS7 INTS8 IQCK IQSEC3 IRAK2 IRF2 ITFG1 ITGA6 ITM2C JADE3 JAKMIP1 JAZF1 JMJD6 JPH1 KAZALD1 KCNAB1 KCNH6 KCNJ3 KCNN1 KCNN2 KCNQ5 KCNT2 KCTD15 KCTD17 KCTD3 KCTD6 KDELR3 KERA KGD4 KHDRBS3 KIAA0232 KIF11 KIF14 KIF15 KIF18A KIF18B KIF20A KIF23 KIF25 KIF26A KIF2A KIF3B KIF3C KIRREL3 KL KLF11 KLF12 KLF7 KLHDC2 KLHDC8A KLHL22 KLHL29 KLHL33 KNSTRN KPNA2 KRAS KREMEN1 KY LAMB2 LAMP5 LARP1B LARP7 LASP1 LATS1 LCMT1 LCORL LGALSL LGR5 LHFPL2 LIMA1 LMBR1 LMNB1 LMNB2 LNPEP LONRF3 LOXHD1 LOXL2 LRCH1 LRIG1 LRIG2 LRIG3 LRP11 LRP6 LRR1 LRRC17 LRRC28 LRRC40 LRRC49 LRRC73 LRRC75A LRRC75B LRTM1 LSAMP LSM14B LSM3 LTBP1 LUM LUZP1 LYAR MACROH2A1 MAD2L1 MAD2L2 MAGI1 MAGI3 MAL MAMDC2 MAML2 MAML3 MANEA MAP2K5 MAP3K20 MAPDA MAPK1 MAPK12 MAPRE3 MARCHF6 MARCKS MARK3 MARVELD2 MAST2 MAT1A MATCAP2 MBD3 MBIP MBNL1 MCAM MCC MCF2L MCM10 MCMBP MCPH1 MCTP1 MCUB MDGA2 MDH2 MDK MEAK7 MED1 MED13L MED27 MED4 MELK MEOX2 METRN METRNL METTL14 METTL16 MEX3A MGME1 MIB1 MIB2 MKRN2 MKX MMP2 MMP24 MMP27 MMS22L MOB1B MOCOS MOSPD1 MPP1 MPP3 MPPED2 MPST MRPL13 MRPL15 MRPL18 MRPL2 MRPL57 MRPS7 MRRF MRS2 MSANTD1 MSH2 MSS51 MTA3 MTFMT MTFR1 MTHFD2 MTM1 MTMR1 MTMR14 MTMR4 MTRF1 MXRA5 MYBPC1 MYBPH MYEF2 MYL1 MYL10 MYL2 MYL3 MYL6 MYLK2 MYLK4 MYMK MYO10 MYO1A MYO7A MYO9A MYOCD MYOT MYOZ1 MYOZ2 NAA50 NAF1 NAMPT NAP1L1 NAPEPLD NAPRT NARS2 NCALD NCAPG NCEH1 NCK2 NCKAP1 NCS1 NDC80 NDFIP1 NDUFAF7 NDUFB1 NDUFB10 NECAB1 NEFL NEK4 NEK6 NELFB NELL2 NF1 NFATC1 NFE2L1 NFKBIA NFYC NGFR NHP2 NHSL1 NIBAN1 NID2 NINJ1 NIPA2 NIPSNAP1 NKAIN4 NKD1 NLN NLRC5 NMRK2 NOAZFP NOC4L NOL10 NOTCH2 NOVA1 NPC1 NPEPL1 NPLOC4 NPM1 NPNT NR2F1 NRAP NRCAM NRDC NRP2 NSL1 NSUN2 NT5C1A NT5C2 NT5DC2 NT5DC3 NTAN1 NTAQ1 NTRK3 NUCKS1 NUCLEOLIN NUDCD1 NUDT21 NUF2 NUFIP1 NUP37 NUP43 NUP58 NUSAP1 NXN NXT2 ODC1 ODF2 OGFOD3 OGN OLFM1 OLFM3 OLFML2A OPCML ORC2 OSBP2 OSBPL9 OXLD1 P3H4 P4HA1 P4HA3 PABPC1 PACSIN1 PALLD PALMD PANK2 PARD6G PAX3 PBK PBRM1 PBX1 PCBD1 PCDH18 PCDHGC3 PCID2 PDE1C PDE3A PDE4B PDE4D PDE6D PDE7B PDGFD PDIA5 PDLIM4 PDLIM5 PDZD11 PES1 PEX10 PEX14 PGAM1 PGBD5 PGM1 PGM2L1 PGM5 PGS1 PHAX PHC1 PHF13 PHF2 PHF6 PHGDH PHKA1 PHKG1 PHLPP1 PHYH PI15 PIF1 PIGH PIGM PIGQ PIGS PIGT PIGU PIK3C3 PITX2 PKIG PKM PKP2 PLCB4 PLCD1 PLCH2 PLEKHA8 PLEKHM2 PLK3 PLK4 PLOD2 PLPBP PLPP6 PLPP7 PLS3 PMCH PMEPA1 POC1B POGLUT2 POLA1 POLD3 POLE2 POLE3 POLQ POLR1E POLR1F POLR2C POPDC1 POSTN PPA2 PPARGC1B PPDPF PPIB PPIL6 PPM1E PPM1G PPM1J PPM1L PPME1 PPP1CC PPP1R13B PPP1R1C PPP1R27 PPP2CA PPP2CB PPP2R2B PPP2R3B PPP4R1 PPWD1 PRDM4 PRDM5 PREP PRICKLE1 PRIM1 PRKAA2 PRKAB2 PRKAR1B PRKCA PRKCI PRKCQ PRPS2 PRPSAP2 PRRX1 PRRX2 PRSS12 PSD2 PSMD10 PSMD4 PSMD7 PSME3 PSMG2 PTGFRN PTH1R PTPA PTPDC1 PTPRA PTPRG PTPRU PTS PUM3 PXDNL QRSL1 QSER1 RAB11FIP4 RAB31 RAB6B RABEPK RABL6 RACK1 RAD21 RAD51 RAD51AP1 RAD52 RAD54L RAP1B RAP1GDS1 RARB RASGEF1C RASL11B RASSF3 RB1 RBBP4 RBBP7 RBBP8 RBM18 RBM22 RBM26 RBM33 RBM45 RBP7 RBPMS2 RCN1 RDH10 REPS2 REXO5 RFC3 RFC4 RFFL RFLNB RFTN2 RGL1 RGMB RGS5 RGS7BP RGS9BP RHOA RHOC RHOJ RHOQ RHOT1 RIF1 RIMS1 RIN3 RMC1 RMND5A RND2 RND3 RNF122 RNF126 RNF220 RNF43 RNH1 ROR2 RPL13 RPL21 RPL3 RPL38 RPL3L RPL5 RPL7 RPLP2 RPS17 RPS21 RPS27L RPS4X RPS6 RPSA RRP15 RTN4 RTTN RUNX1T1 RUVBL1 RXRA RYK RYR3 SAMTOR SAR1B SARM1 SASS6 SAV1 SBK2 SCAMP1 SCCPDH SCD5 SCFD1 SCN2B SCRN1 SCYL3 SDC3 SDK1 SEC62 SEC63 SEH1L SELENOO SELENOS SEMA3A SEMA6A SEPHS1 SEPTIN11 SEPTIN7 SEPTIN8 SERBP1 SERPINF1 SESN1 SETBP1 SF3A1 SF3B6 SFRP1 SFXN5 SGCD SGO1 SH2D4B SH3BGRL SH3BP5 SH3GL3 SH3PXD2A SHISA2 SHQ1 SHROOM2 SIK2 SIM2 SKA3 SKI SKP2 SLBP SLC15A2 SLC16A2 SLC16A6 SLC22A16 SLC25A14 SLC25A20 SLC25A28 SLC25A33 SLC25A39 SLC25A4 SLC29A4 SLC2A10 SLC2A12 SLC35A1 SLC35F1 SLC37A4 SLC40A1 SLC4A3 SLC6A2 SLC6A9 SLCO5A1 SLX4 SLX4IP SMARCA1 SMARCA5 SMARCB1 SMC2 SMC3 SMC4 SMC5 SMC6 SMPD2 SMPD3 SMYD5 SNTA1 SNW1 SNX1 SNX25 SNX27 SNX5 SNX7 SOAT1 SOBP SORBS2 SORCS2 SORL1 SORT1 SOS1 SOX13 SOX8 SPAG16 SPAG9 SPC25 SPOCK3 SPON2 SPPL2B SPRED2 SPRTN SPRY2 SQSTM1 SREBF1 SRFBP1 SRL SRP14 SRRM1 SRSF1 SRSF10 SRSF3 SRSF6 SRSF7 SS18 ST13 ST3GAL2 ST3GAL6 ST6GALNAC3 ST6GALNAC5 ST7 ST8SIA2 STAM STC1 STK11 STK3 STK32C STK39 STK4 STMP1 STRA6 STX18 STX2 STX7 SUCO SUFU SURF6 SYNGR1 SYNM SYNRG SYT1 SYT11 SYT16 SYT6 SZRD1 TAB2 TADA2A TAF15 TAF7 TAMM41 TARBP1 TARS1 TBC1D12 TBC1D19 TBC1D22A TBC1D4 TBCK TBP TBX18 TBX20 TCEA2 TCF12 TCF20 TCF3 TCF7L2 TCTN3 TEAD1 TEAD3 TENT4B TERF1 TES TESK1 TFB1M TFEB TFPI2 TGS1 THBS2 THBS4 THOC1 THOC7 THOP1 THRAP3 TIGAR TIPE1 TIRAP TLL1 TM6SF1 TMA16 TMC3 TMEM108 TMEM131 TMEM131L TMEM132C TMEM170B TMEM178B TMEM18 TMEM192 TMEM245 TMEM255A TMEM259 TMEM26 TMEM39B TMEM41B TMEM63A TMEM64 TMEM70 TMOD1 TMOD3 TMOD4 TMTC2 TNFAIP1 TNFRSF11B TNFRSF19 TNMD TNNC1 TNNC2 TNNI2 TNNT3 TOM1L2 TOMM70 TOP2A TOP2B TOR3A TP53I11 TPM3 TPST1 TPT1 TPX2 TRA2A TRA2B TRABD2B TRAF4 TRAM2 TRDMT1 TRIB2 TRIM13 TRIM24 TRIM36 TRIM55 TRIM63 TRIM9 TRIP13 TRMT2A TRMT61A TRMU TRNT1 TRPM8 TSC22D1 TSHZ2 TSLIG2 TSLIG3B TSPAN12 TSPAN15 TSPAN5 TSPO2 TTC8 TTLL12 TTPAL TTYH2 TUBA1A TUBB6 TUBGCP3 TWF1 TXN2 TXNRD1 TYMS U2SURP UBA2 UBA7 UBAC1 UBE2D2 UBE2E2 UBL7 UBQLN4 UBXN2A UBXN4 UCHL1 UCHL5 UCP3 UFL1 UFSP2 UGCG UGDH UGP2 UNC119 UNC13B UPB1 UPK3A UQCC5 UQCRQ URI1 USP1 USP24 USP25 USP47 UTRN VASH1 VASH2 VAT1L VCAN VEZF1 VGLL3 VGLL4 VIM VPS9D1 VRK1 VSIG10 VSTM2B VSTM4 VWA2 VWCE VWF WBP4 WDCP WDPCP WDR33 WDR44 WDR81 WEE1 WFDC1 WIPI1 WIPI2 WLS WNK4 WNT5A WWP1 WWTR1 XKR6 XPO1 XRCC5 XRCC6 XYLT1 YAP1 YBX1 YES1 YIPF1 YKT6 YWHAB YWHAE YWHAQ ZBTB25 ZBTB34 ZCCHC2 ZDHHC16 ZEB1 ZFPM2 ZNF292 ZNF367 ZNF385D ZNF423 ZNF687 ZNF704 ZRANB1 ZW10 ZYX ZZEF1
Column: Table_4.xlsx-D56VSE12_mRNA-Unnamed_10

Paper: PMC8141850 (part 2 of 4)
